Source: Rummagene, which extracts columns of genes from supplementary tables. Genes are given as human symbols even where the study used another organism, and not in the table's order.

Genes (5): EZH2, FN1, GAPDH, IL6, LATS1
Column: 43556_2025_Article_276.nxml-Table_1-Primer

Paper: PMC12144025
